Paper: PMC12730897
Gene lists read by software from the paper's tables and supplementary files (Rummagene). Names were converted to human gene symbols, whatever the organism studied; row order is not kept.

Column: biomolecules-15-01705.nxml-Table_1-Primers
Genes (6): SALL1, TFAM, SIRT3, SIRT1, HDAC2, NLRP3
